Paper: PMC11325098
Gene lists read by software from the paper's tables and supplementary files (Rummagene). Names were converted to human gene symbols, whatever the organism studied; row order is not kept.

Column: DataSheet_4.xlsx-Sheet1-Supplementary_Table_S5_Sequences_of_qPCR_primers_used_in_this_study
Genes (13): ISG15, OAS3, GAPDH, IFIT3, OAS1, OAS2, ISG20, CCL5, IFITM3, IFITM2, IFIT1, IFI6, IFI44
